Source: Rummagene, which extracts columns of genes from supplementary tables. Genes are given as human symbols even where the study used another organism, and not in the table's order.

Genes (750): ABCA1 ABCA13 ABCA6 ABCA8 ABCB1 ABI2 ABI3BP ABLIM3 ACACA ACBD6 ACBD7 ACOD1 ACP7 ACSM2B ACSM3 ADAM18 ADAMTS13 ADAMTS19 ADAMTS2 ADCY2 ADGRB3 ADNP2 ADRB3 AFAP1L2 AFDN AGAP1 AGL AGO2 AK9 AKNAD1 ALOX12B ALPK3 ALYREF AMHR2 AMOTL2 ANK2 ANKH ANKRD39 ANTXR1 ANXA8L1 AOX1 AP3M2 APC2 APOB AQP8 ARFGEF3 ARG1 ARHGAP30 ARHGDIA ARL8B ARNT2 ASB17 ASH2L ASXL3 ATP10B ATP8B2 ATXN2L B4GALNT4 BAIAP2 BARD1 BAZ2A BAZ2B BBS1 BMP7 BPI BPIFB2 BRWD1 BTD BTN1A1 C10orf71 C11orf68 C1GALT1C1L C1orf116 C1orf167 C1orf94 C2orf92 CACNA1G CACNA1S CACNA2D2 CACNB2 CADPS CAMK1G CAMKK1 CAPN13 CAPN3 CARD11 CARD9 CARF CAST CASTOR2 CATSPERT CBFA2T3 CCDC146 CCDC184 CCDC38 CCDC40 CCDC74A CCN4 CCNA1 CCSER1 CD163L1 CD1B CD1C CD300LG CD84 CDCA8 CDH17 CDHR2 CDK17 CDK18 CDK9 CDS1 CECR2 CELA1 CEP120 CEP170 CEP68 CFAP20DC CFAP251 CFAP58 CHD2 CHD5 CHD7 CHL1 CHMP2B CHRNB4 CIROZ CISD2 CIZ1 CLEC17A CLK2 CLNS1A CLRN1 CLSPN CLSTN1 CMKLR2 CNTN5 COA6 COG1 COL11A2 COL13A1 COL16A1 COL1A2 COL2A1 COL4A4 COPG2 CPNE7 CPNE9 CPT1C CRY2 CRYZL1 CSH1 CSMD2 CT47B1 CUX2 CYP11A1 CYP1A1 CYP26A1 CYP2D6 CYP4F22 DAD1 DBNDD2 DCAF6 DCAF8L2 DCDC1 DDX31 DENND2B DERL1 DESI1 DGKI DGKQ DHX15 DIS3L2 DKC1 DLGAP1 DLGAP3 DLL1 DMBT1 DNAH5 DNAH7 DNAJC5B DNAJC6 DNASE1L3 DNER DNMT3A DOCK7 DPT DRC11L DRGX DRP2 DSG3 DTX1 DUOX1 DUS1L EBF2 EEF1D EIF3G ELAVL2 EN2 ENTREP3 EOLA2 EPAS1 EPB41L4B ERC1 ESPNL ESYT1 ETAA1 EXD2 EXD3 EXOC6B EXPH5 EYS F13A1 F7 FAAP20 FAM110B FAM171A2 FAM9B FANCC FAT3 FAT4 FBRSL1 FBXO40 FBXW5 FCN1 FCRL4 FCRLA FER1L6 FERMT3 FGD5 FGFR1 FHIP1A FIMP1 FLG FMN2 FMO3 FRAS1 FREM2 FRMPD4 FRS2 FRY FTCD FYB2 GABRD GAK GALNT5 GALR3 GAS2 GAS7 GBP2 GDA GEM GFRA1 GFRA2 GLI2 GLI3 GLP2R GNAL GNB1L GNMT GNPTAB GOLGA6D GPNMB GPR179 GPR50 GRIN2C GRIN2D GRK2 GSDMC GTF2H1 HAUS8 HCFC2 HCN4 HDAC9 HDLBP HECTD4 HGSNAT HID1 HIPK1 HNRNPM HOXD3 HS6ST2 HTR3E HUS1B HYDIN IER5L IFIT1 IFNAR2 IL18BP IL2 IL33R IL36RN INSRR INTS1 INTS7 IRF8 IRGQ ITGA7 ITSN2 JPH1 KANSL2 KBTBD12 KCNA6 KCNB1 KCNH4 KCNMA1 KCTD10 KCTD3 KDM6A KIAA1210 KIAA1217 KIF5C KIF9 KLC3 KLF11 KLF14 KLK5 KMT5C KRT24 KRT28 KRT31 KRT5 KRT71 KRT81 KRTAP1-1 KRTAP12-2 KSR1 LAG3 LAT LDHAL6B LDHC LDLRAD1 LGI2 LGR4 LHX9 LIME1 LIN28A LINGO4 LMOD3 LRATD1 LRATD2 LRBA LRRC23 LRTM3 LTBP1 LTBP3 LYAR MACF1 MAGEC1 MALSU1 MAN1B1 MAN2C1 MAP1A MAP1B MAP2 MAPKBP1 MARK2 MCC MDN1 MED16 MEF2A MEN1 METAP1D MFF MGAM MICU2 MIEF1 MIGA2 MISP3 MKI67 MN1 MPO MPP2 MRC2 MRPL43 MSX2 MTMR1 MTX2 MUC12 MUC16 MUC3A MUC5AC MUC5B MYCL MYH2 MYH6 MYH9 MYO15A MYO1F MYO7B MYOC MYOM2 MYRFL MYSM1 NAA25 NAV2 NBEAL1 NCAN NCR1 NECTIN3 NEUROD1 NFKBIL1 NKPD1 NKX2-5 NLGN4X NLRP1 NLRP11 NME8 NOL4 NPY1R NRK NRP1 NTRK2 NUDCD1 NUDT22 NUP155 OGDHL OLFM1 ONECUT3 OR10H5 OR11A1 OR2AJ1 OR2M3 OR4A15 OR4C15 OR4E1 OR52A1 OR52E5 OR6B3 OR6Y1 OR7D2 OR7G2 OSBPL1A OTOF OTOG OTOP2 P2RX2 P2RY2 PADI2 PAOX PARD3 PATE4 PATJ PAX4 PBX2 PBX4 PCCB PCDH10 PCDHA1 PCDHA12 PCDHA2 PCDHA6 PCDHB14 PCDHB8 PCDHGA1 PCDHGA12 PCDHGC4 PCLO PCNX1 PDCD1LG2 PDCD7 PDE3A PDE8B PER1 PER3 PEX5L PFKFB3 PHAF1 PIAS2 PID1 PIGO PIK3R5 PIP4P2 PKD1L1 PLA2G4B PLA2G4E PLA2R1 PLB1 PLCH2 PLCL1 PLD2 PLEC PLEKHA7 PLEKHM1 PLIN4 PLOD1 PLSCR4 PNPT1 POLD3 POLR3C POLR3E PPARD PPP1R16A PPP1R3F PPP1R9A PPP3CB PRSS12 PRTG PSME3IP1 PTCH1 PTCHD3 PTGER3 PTGS1 PTH1R PTH2R PTPRN2 PXDNL PYGM RABL3 RAD23A RAG1 RALGPS1 RANBP10 RANBP17 RAPGEFL1 RBM19 RBM20 RBM33 RBM47 RBSN RCC1L RELA REN RENBP REPS2 RFTN1 RFX1 RGR RIPOR3 RIPPLY2 RMI2 ROBO4 RPAIN RPL10L RPN2 RPS6KA2 RRAGB RRP9 RSPH6A RUSC2 RYR3 S1PR2 SACS SAXO1 SCML2 SCN3A SCN4A SCN7A SCT SCUBE1 SDK2 SDSL SEC13 SEC23A SEC24A SEMA3C SEMA3D SEMA4C SEMA5B SEMA6C SEMA6D SEMG1 SEPTIN4 SEPTIN5 SERINC2 SERPINA11 SERPINB12 SERPINI2 SESTD1 SF3A1 SFI1 SH3RF1 SHISA6 SI SIGIRR SIGMAR1 SIPA1L2 SIPA1L3 SIX5 SLC2A6 SLC30A3 SLC38A8 SLC39A1 SLC6A11 SLC7A9 SLC8B1 SLIT1 SLX4 SMARCA1 SNAI3 SNX4 SOD2 SORCS1 SORL1 SOX30 SPAG8 SPATA31A1 SPATA32 SPATA45 SPDEF SPEM1 SPIB SPINT1 SPMAP2L SPO11 SPON1 SPTBN4 SPTBN5 SPX SRC SRCAP SRCIN1 SREK1 SRGAP3 SSUH2 ST18 STAB1 STARD13 STARD9 STIMATE STK32A STK32C STT3A SUCLG2 SUFU SUN1 SUSD1 TAF6 TANC1 TANC2 TAS2R40 TASOR TBC1D8 TBC1D9 TBC1D9B TBR1 TBX15 TBX2 TCEAL2 TCHHL1 TEKT1 TENM2 TEPSIN TFRC THBS2 THBS4 TIMP4 TKT TMC5 TMEM102 TMEM117 TMEM131L TMEM132E TMEM178B TMEM247 TMEM26 TNFAIP2 TNFRSF13C TNFRSF8 TNS2 TNS4 TOP3A TP53BP1 TRABD2B TRARG1 TRIAP1 TRIM44 TRIM6 TRIM61 TRIOBP TRIP12 TRPA1 TRPC1 TRPC6 TRPM1 TSPAN11 TTC5 TTLL6 TTN TTYH2 TUBB2B TULP4 UBN1 UGT1A6 UGT2A1 UGT2B7 UGT8 UNC13B UNC79 UPRT USH2A USP17L2 USP40 USP8 VAV3 VCAN VIRMA VSIG8 VSTM2A VTI1B VWA2 VWA3B VWDE WDFY3 WDFY4 WDR47 WDR88 WWC1 XKR5 XRCC1 XRCC5 XXYLT1 YTHDC2 YTHDF3 YWHAB ZC3H3 ZCCHC9 ZEB1 ZFAT ZFHX4 ZFP14 ZFPL1 ZMYM2 ZNF114 ZNF212 ZNF229 ZNF268 ZNF358 ZNF366 ZNF385C ZNF431 ZNF462 ZNF469 ZNF473 ZNF491 ZNF507 ZNF532 ZNF536 ZNF549 ZNF555 ZNF560 ZNF599 ZNF608 ZNF616 ZNF629 ZNF684 ZNF688 ZP2 ZSCAN29 ZZEF1
Column: BLOODA_ADV-2024-014928-mmc1.xlsx-Sheet1-Gene

Paper: PMC12008514
